Paper: PMC12505200
Source: Rummagene, which extracts columns of genes from supplementary tables. Genes are given as human symbols even where the study used another organism, and not in the table's order.

Column: ALZ-21-e70629.nxml-TABLE_2-Gene; ALZ-21-e70629-s002.docx-2-Unnamed_0
Genes (14): IRS4, ECHS1, TDRKH, P2RY1, TFCP2, ZCCHC14, EHHADH, PIEZO2, CA12, ADAMTS2, PDE10A, ITPKB, EFR3B, NOX4

Column: ALZ-21-e70629-s002.docx-3-EA_AD_GWAS
Genes (39): TSPOAP1, NCK2, APP, SORL1, TPCN1, ABCA1, SORT1, SEC61G, APOE, UNC5CL, APH1B, FERMT2, TREM2, UMAD1, MYO15A, USP6NL, COX7C, MAF, SLC2A4RG, RASGEF1C, BCKDK, PTK2B, PLEKHA1, PRKD3, CTSB, CLNK, WNT3, ANK3, RBCK1, PRDM7, SPDYE3, ANKH, TSPAN14, HS3ST5, INPP5D, BLNK, ICA1, MS4A4A, SNX1

Column: ALZ-21-e70629-s002.docx-3-EA_AD_GWAS_4
Genes (38): MME, JAZF1, BIN1, LILRB2, SIGLEC11, WDR12, MINDY2, WDR81, EED, KLF16, ABCA7, DOC2A, RHOH, CR1, ACE, ADAMTS1, ADAM17, SCIMP, EPHA1, CD2AP, HLA-DQA1, CASS4, TREML2, CLU, IDUA, FOXF1, SLC24A4, SPI1, SHARPIN, IL34, PLCG2, CTSH, SPPL2A, EPDR1, ABI3, TMEM106B, GRN, TNIP1

Column: ALZ-21-e70629-s002.docx-3-AA_AD_GWAS
Genes (38): ITGA11, CNN2, NOS3, EGFLAM, FHOD3, F5, GOPC, SELP, SORCS1, ARRDC4, AKAP9, POLR2E, COBL, IGF1R, NUS1, TMCO4, GRIN3B, TTR, EIF4G3, DIO2, TRPS1, ROBO1, CDA, TREML1, ARHGAP45, PICALM, SH2D5, ROS1, EFHB, PSEN1, SYNPR, KCNH8, DCBLD1, KIF17, PSEN2, ANTXR2, EML6, PON2
